Paper: PMC12750633
Gene lists read by software from the paper's tables and supplementary files (Rummagene). Names were converted to human gene symbols, whatever the organism studied; row order is not kept.

Column: 12955_2025_2452_MOESM1_ESM.docx-4-No
Genes (8): C2 C3 C4A C5 C6 C7 HMX1 RLN2
